Paper: PMC11109972
Gene lists read by software from the paper's tables and supplementary files (Rummagene). Names were converted to human gene symbols, whatever the organism studied; row order is not kept.

Column: gkae158_supplemental_file.pdf-14-Gene
Genes (21): FOXG1, POU5F1, GAPDH, SOX1, RUNX1, OTX2, SOX2, NEUROG2, EOMES, LEFTY1, LEFTY2, PAX6, TGFB1, MIXL1, NODAL, SMAD6, KAT7, MAP2, FOXA2, NANOG, SOX17
